Gene lists read by software from the paper's tables and supplementary files (Rummagene). Names were converted to human gene symbols, whatever the organism studied; row order is not kept.

Genes (7): ACTB MTR RALB RPL31 S100A11 SLC4A1 STAT4
Column: IRV-20-e70227-s002.docx-2-Gene_symbol

Paper: PMC12887440
